Paper: PMC6915741
Source: Rummagene, which extracts columns of genes from supplementary tables. Genes are given as human symbols even where the study used another organism, and not in the table's order.

Column: 41421_2019_129_MOESM7_ESM.xlsx-Supplementary_Table_S9a-Supplementary_Table_S9a_One-to-one_orthologous_developmental_DEGs_of_human_V1C
Caption: stages of 3 months to 12 months (Supplementary Fig. S5b and Supplementary Tables S8, **S9**)  supplementary Table S9
Genes (2406): INPP4B ADAMTS5 NOS1 GFPT2 RND3 ASCL1 PRSS12 LRP8 ASTN1 PBRM1 RAB8B NFIX BTG3 BMPER HIVEP3 GGA3 DOK5 SOX11 LIPG SUCLG1 ID2 RAB3A ARHGAP1 NRCAM FERMT2 SLCO5A1 GTPBP2 CRTC3 DEPDC1 POLH AFAP1L2 ABHD6 CBLN1 PAG1 MLX THY1 SLC37A1 SLC1A2 SMU1 CYLD ADIPOR2 RASGRP2 WWC1 SLC5A11 AFF2 PLXDC1 LMAN1 LRIG3 PHYHIPL CNTNAP5 ZDHHC8 DYRK2 DDX21 HEATR1 WDR3 RGS4 NARS2 MSRB3 SRFBP1 RFWD3 SYNE2 SORL1 CBX5 HIVEP2 NMD3 RIOK1 EIF4A1 CDCA8 KCNC1 GRIN3A ZSCAN2 GOLGA5 MBTD1 RIMS2 SLC22A23 ME1 GLCE GPX4 LGI1 AGPAT1 POLR1B SDK1 STYX CPLX2 ESRRG ALMS1 ZNF473 CSRP2 UBE2Q1 CCNB1 OXA1L HSDL1 KLHL14 TCF7L1 KCNA1 MED12 MPDZ EGLN3 CEP350 DNTTIP1 FGF2 PLS3 RSL1D1 FDFT1 EIF3A H1-3 PPIC PTK2B MID1IP1 HARS1 NOL9 MRPS2 LMAN2L WDR74 FARSB MATN2 ANKFY1 SARS2 GNG11 TMEM59 TOP2B TMEM53 FILIP1 ZNF140 HAS2 HADHA ENPP2 ZNF592 SLC9A9 RAPGEFL1 SLITRK5 PSMD11 OBI1 CSRNP2 AQP4 RASL10A MFF MYH9 MRTFB TDRD7 ABL1 SIKE1 RSBN1 RPP25 CRYM XAB2 RFX7 DSCAML1 SCN1A RNPEP MSI1 GPR17 SFRP1 MPPED2 ZNF768 PCGF2 SLC41A2 POLE2 SPG21 PDP1 VIP PMPCB LPL GRM2 ZDHHC15 DIRAS2 DELE1 MAP4K4 MFAP3L VWF MPHOSPH10 RPAIN SLC39A7 CTPS2 HRH3 PRIM2 SCN8A AKR7A2 PDHB ARPP19 PTPRB ZNF804A PIGT NAPA DKK1 GANAB KCNA3 PAPOLA KCTD12 ZNF605 PTPRN IGFBP5 EPHX4 APBB3 FNBP1L PARP3 TDRKH UBLCP1 EPHA3 RASA1 PSMF1 ECM1 CLMN NAGK PSIP1 FN1 CCNO MID1 CCPG1 CPSF7 DPP3 SERBP1 SLC8A1 NEFL ALCAM CBX7 E2F8 CKAP5 NT5E SRD5A3 CNOT7 CHAF1A RASGRP1 CBX6 NHLRC2 FBXL5 KDM4C GNPDA1 CPAP LXN HTR4 PTPRE NFX1 UGGT1 CDK6 POPDC3 STARD4 UBXN1 SAT1 TFAP2C ZMYM3 CPNE3 SLC6A7 ASTN2 DHRS1 STAC ZBTB26 STK31 MAGEE2 TGFB3 KIF15 CLPB AGT PAQR9 CDK5 SEC61A2 WNK3 EPHB2 GPR161 KCTD7 BOC CYB5B LMLN RFC4 ARRB1 ATP6V1B2 SLC35F3 ANK1 PCDHB4 PFDN5 FGF14 GNAI3 ZBTB33 WIF1 GLIPR1 CARHSP1 TRIM13 B3GNT5 NCEH1 GNE CACNB3 SATB2 TSPO LRRN1 PCSK7 TNNI3 ZMAT4 FREM2 SIGMAR1 PUM2 GABPA SESN1 SLC5A3 KCND2 ZNFX1 DDX23 NNT HS6ST2 IGDCC3 BCL6 DPP10 L3MBTL4 PLEKHA1 IMPA1 PCOLCE2 SCFD2 MXD1 GOSR1 GFAP FLRT1 CALY PEX1 PRICKLE1 PLSCR4 PLK1 GPRASP1 GALNT10 KCNV1 KCNJ16 SPATA7 CSGALNACT1 LRRFIP1 ETV4 PEX13 FRYL PSAP MAP3K9 APLP2 IL1RAP GRIA4 PAQR3 SMURF2 B3GAT1 UGDH SLC12A5 FOXP2 TTBK2 PITPNC1 NDUFB5 SCN2A CCN2 PTPN5 GMPS ITM2A SP1 MYT1 DPM1 THBS1 ZCCHC14 DAAM2 API5 NTN4 AP1G1 HS3ST1 BTG2 SNAP47 CAT CLDN12 KBTBD7 SNN MFSD6 RSRC1 FGD3 BAMBI OPN3 MINK1 DCAF5 ZNF142 HOOK1 GARNL3 EXOC7 GAD2 SESN3 SORT1 NPNT RASA2 DDX24 PRKCB CBL SPOP CX3CR1 PPP1CB MCM7 SEMA3C SEMA4C MLH3 SAMD8 FGD6 E2F5 PDGFD CLUL1 CD9 CEP43 GNG8 PDE4DIP EDIL3 BLOC1S2 UBTD2 LRRC4C NOP2 TSHZ3 KDM6A MORC4 DHPS KDR PTH2R UBIAD1 BMAL2 CACNB1 DRP2 SOX5 KCNB2 AURKA RUNX1T1 PRMT2 ALDOC ZMPSTE24 SCN2B FGFR1 CLIC1 NSUN2 DIAPH3 SLC41A1 HELLS NAV1 ACOT9 SLC25A4 ZBTB5 LHX2 STARD7 ICAM2 FOXM1 TMEFF2 FGF11 NRP1 RTF1 DNM1 RNF123 MPV17 POLR3B GFUS ALDH18A1 AVL9 UACA PRDX3 SPATA6 NUF2 GLA SLC25A1 ALKBH1 GNA12 ASAH1 GSK3B FBXO5 GPM6B YKT6 ARSB OSBPL11 CEND1 MBOAT1 TSPAN12 ZFP1 BAALC PHLDA2 PNMA2 KCNH5 AKAP1 STYK1 ELOVL1 FUT8 SLA DBN1 TFE3 ANO2 DNAJB2 CREB1 PPME1 SEMA4D CHST1 MECP2 HPGD SEC24D LPGAT1 CNOT2 SLC6A15 ERH NARS1 GIPC1 PCF11 NGDN MYO5B ART5 RNF14 KLHL1 MRAS CTDSPL2 PTPN13 CPLX1 MAG HSD17B11 POLDIP2 CD2BP2 ING2 RAB14 CDC5L BMAL1 CCNG1 XPO7 C8orf34 NPY5R AP3S1 HOMER1 TET1 LNPEP MEF2D UNC5C PTPN21 ZNF426 B2M DDAH1 ZNF570 NKIRAS2 ZNF507 TRHDE NEK7 EPHA6 CLSTN2 DIRAS3 LPAR6 PRCP OGFRL1 FOSL2 EPM2AIP1 TRIM17 VAMP4 ROGDI DNAAF11 NFIB PUS7L LIX1 CDKN2D SCAMP5 SEMA7A HSPA13 ADAMTS8 SIRAL1 MCM8 MERTK SPTBN2 ZNF333 SMARCA1 SCRG1 EZH1 PARVA ZBTB44 OSBPL10 COPS7A SPON1 CKAP2L NDFIP2 TAF2 NFIL3 SMPDL3A ZNF462 PALLD RARS2 SRRT HMGXB4 PROM1 CINP DACT1 ZNF420 VAC14 BCL6B THRB WFS1 CDKN3 NSFL1C DDX46 DAP ZNF821 VTA1 OIP5 ADCY1 RAB33B LDAF1 LRRC39 ZNF366 RAVER2 TMEM144 PROX1 ACBD3 BCOR HMBOX1 IFIT1 LRP12 GLI3 PTPN9 MDGA1 NSF LMO7 TEX10 ATP6V0E1 SEZ6 SNCB VCAN NCALD GADD45A DCTD TENT5A CNOT6 MGST2 AARS1 HMGA2 LMNB1 TIMP4 NECAB1 RDH12 TSPYL5 TFDP2 CCDC80 TMEM63A MYO6 GAD1 NFE2L2 LIG3 MTPAP NFE2L1 TRAPPC3 LGR4 PHYH CYRIA CLDND1 CNOT8 ZC4H2 HBS1L OSBPL1A RAI14 OXR1 VAT1 NKIRAS1 TAF5 TENT4B DDX56 KCNJ10 WNT7B PGAP3 DSEL EML1 GDF10 ECHDC1 ADCY8 AUTS2 APEX1 KPNA4 ATM ELMOD2 TMPO TCTN3 CCL2 NFKBIB SRD5A1 CTSB SERINC2 CDKN2AIP SMAD9 MGMT IGF1 FEZF2 ADM IL6ST MGAT4A LDB3 EIF2S1 ZDHHC14 PRDM1 HAPLN1 TAGLN3 SLC35F2 KDM2B SSTR2 NR3C1 CCNA2 MLLT3 NHLH1 NAT10 PKNOX2 DUSP14 ZRANB1 H3C4 SSR1 PRKDC DUSP3 FANCE PSMD2 PREPL ODC1 TRIP12 BRD8 NSDHL THRAP3 SQSTM1 CLIC2 CEP97 CENPI MACROD2 SV2B SNCAIP SOX4 ZFYVE26 SPRED1 DHCR24 CA10 SYT1 NKAIN4 HPCA SYT11 RRP1B RFX3 MEIS2 P2RX7 CEP170 TOX4 TNRC6A NRSN2 RIMS3 TMEM130 CDH8 MPP2 EDEM3 SPRED2 GPR85 G2E3 EGFR CTTNBP2 L3MBTL3 NPM2 SULF2 ALKBH8 A2M COPA MTRR TSPAN18 ZCCHC4 CGGBP1 DCTN5 DCAF10 PTEN ZDHHC13 SNRNP25 TRH XRCC1 CTCF ASF1A LY96 FAM131A PCNA MAP7 ISLR2 LZTS1 RRM2 PTPRS RYR2 OGDHL PDE7B TRIB1 SMC1A SSTR1 CNP RPRM PURA SLC25A11 EDN3 LANCL2 STT3B APEH KIF20A ANKRD40 AKAP7 UBR5 SCN1B BCAT1 CNTN4 SKP2 NRG1 SYT14 PPARGC1A PITPNM3 GCLC GSK3A MYLIP PPP1R1A EIF4E2 ZNF681 BHLHE22 CCT7 LSS VEZF1 MET SLC2A5 CCDC92 ADAMTS7 EFS ICA1 TRPC4 ALDH1A1 SDC3 NRN1 AURKB FANCB DOCK9 MCM10 RND2 TRIM36 PIP5K1B RNF122 PLCG1 FUBP1 MEGF11 ST8SIA1 PLXNA2 TBC1D1 CST3 CHSY3 RPS6KB1 MIS12 KLHL5 SSH2 UPF3B CCNH LMO3 PITPNB KLC2 OSGIN2 LRRC1 PLAG1 PRR3 TMEM62 INTS12 PEG3 RFC3 ATP1B1 TEK CRTAC1 TYRO3 SLC24A4 PEMT RABIF SGTB VPS13B GPC4 VPS35 NUDT3 SMAD3 CIZ1 ZNF211 RNF144B RORA PTPRT RSPRY1 SNRNP200 NME6 FAH BSG SRGAP1 EPAS1 SYNRG CD44 GLYR1 ITGA8 KCTD20 NUDT21 SCG2 BNIP3L TM7SF3 CTSC AMOT RNF111 PAPPA2 SLC25A32 VPS37B ZNF667 PSD2 TMEM204 CSNK2A2 DNAJC10 APBB2 PI4KA SLC25A37 NCKIPSD ITM2C TIPE3 AKAP12 CDH11 RARB PLEKHM2 MCCC2 APPBP2 HIC2 DPYSL3 TMEM215 MED19 NT5DC2 PACS1 IPO4 ZNF793 RIMBP2 ZFP90 PTPRR SLC24A3 EHD3 TMEM216 NCDN H2BC17 HBB CXCL14 DIPK1A ZNF445 CACNB2 ERGIC1 GTF3A PNPO NECAP1 ROBO1 MACROH2A2 NEIL3 CNN3 SMURF1 MCM3 KBTBD4 RALA PPIB APOE NUP153 TNPO3 YPEL5 SLC6A1 GALC ITGA2 TET3 NPPA BMPR2 KCTD2 VEGFC VRK1 MEX3C NPY1R PKP4 CHRM3 PEX3 NTNG1 CHRD RGS11 DGKB HECTD3 FAM13A KLHL2 MYL6B STAU1 GALNT1 SDC2 NAALAD2 NMNAT3 ENTPD3 KLF8 EXOSC5 SMAD2 EEIG1 NPR3 CD82 KLHL9 PDIA4 R3HDM1 PON2 PRKD1 ERBB4 GPRC5B GLDC TOM1L2 PIP4K2C HSPA12A LAMA4 TNFRSF25 DHX15 SMARCA4 ANP32E HEMK2 ZNF180 NUP93 ST8SIA5 RASSF8 PHYHIP FKBP4 NCOA3 FXR2 C1QTNF1 CHD1 COL6A3 ITPKA AGTPBP1 ROR2 LCLAT1 ARHGEF6 KCNA2 ANKH KCNK3 DGKG E2F6 UCP2 PYGM SKAP2 CCS NBR1 SHMT2 TSPYL2 TSG101 SLCO1C1 ZSCAN16 ZWILCH GABBR1 PRUNE2 NEK2 NLK ST18 TDRD6 TTC23L GYG1 AP4S1 PGAM5 FAM162A CTSO ZNF678 IGSF1 USP2 ILDR2 ANKRD29 OXGR1 RAD51AP1 PRKAB2 SNAPC2 HIPK2 LRPAP1 NRBP1 PPM1G ZNF143 CENPE DHRS3 TENT2 HIRA IFIT2 ANKRD44 TCEAL7 TUBB2B MAMLD1 CACNG3 CDCA2 IKZF4 ANXA7 PRDX6 NUP155 FBXL7 LRCH2 RIMS4 SASH1 MCM2 UGP2 MOCS3 SLC36A4 YTHDF1 KCNN1 NDRG2 ESAM IGF2BP1 LRP2 AMACR TLE3 ADNP2 MAP1A DLL3 DCTPP1 ZNF641 G3BP2 AK2 ZNF385A ADAMTS9 CAMK4 SLC17A6 PHF3 SAE1 BCHE NEK6 ATP2B3 CCDC82 GRID1 FBXO9 TSKU IFI27 USP24 GNB4 PLP1 ZDHHC9 LHPP RXFP1 RNF214 HJURP UMPS CSTF1 IMP4 UNC80 RBM11 NETO1 IL1RAPL1 CCDC142 DPYSL5 TPMT GPR19 FBXW8 DNAJA3 ITPR1 DLX1 DCP1B SYT2 EXPH5 XRN1 GABPB1 FBXO7 SCD5 NR4A1 TKTL1 TRAFD1 ID1 YARS1 ADAMTS6 RNF182 BUB1B YTHDF2 DCK STX16 ADAM22 RNF7 OXSR1 NEDD4L MAPK8IP1 NDUFAF3 EIF5A2 RBBP6 B4GALT2 ERAP1 BAP1 SLC16A2 VEGFA ABHD12B VPS72 MLC1 FARP1 NUPR1 EDC4 MAGI2 SLC35A4 SYNJ1 INTS7 MTSS1 PFKM ACTN2 GPR12 DIS3L ZNF280B ARHGAP11A NIPAL2 TBX3 F2R GABRA2 CREG2 TTC39A ANKS1B COMMD2 ESYT2 HEXB PARP8 RIT2 XPR1 CHGA ARHGAP29 EIF3D SLC30A5 ST3GAL6 FHDC1 VSTM2L ABCA5 TRIM9 CLASP1 NEK1 PACRG CEP290 FAM81A PELI2 CDH7 LIMS2 TEF PPP2R2C RASGEF1C UNC13B NR3C2 ALG8 NCOA1 ZNF281 PTBP1 EFTUD2 PTHLH SYNCRIP STIM1 ANP32A PLXDC2 JUNB DYNLT3 C1S SMCHD1 ZNF217 HYAL2 TAFA1 CHRNA5 DDAH2 CDH24 PDZD2 TMF1 NFYA DGUOK PPP2R3A PLXNA4 ADCK1 PBK TUBA4A SIPA1L1 TOX SLC16A9 AHCYL2 CDYL2 SH3RF2 RFTN1 SSR2 KCNJ3 ORAI3 SLC25A20 SCN9A SH2B2 NFASC BCL11B IL17RD CRIP3 STAC2 BZW2 MDH1 AGK RASL10B GEMIN5 ATP6V0B RCOR3 KLF15 ZNF789 SOX3 DHX9 SYTL2 MRPL51 DFFA NT5C2 LHX6 GPR160 PBXIP1 COCH TMEM43 PDE1A PCDH17 RPH3A SERPINE2 MELK USP21 KIF6 FBXO3 CACNA1I GADD45B ANTXR2 PLXNA3 SCYL1 SNX8 TACC3 SMC4 PTDSS1 ST8SIA4 NOS1AP HIVEP1 DDX52 SNAI2 EIF2A PDZRN3 RSF1 TEX2 PTCHD1 DNALI1 WASF3 PITPNM2 CUEDC2 PANX1 PTPRD ADRA2A RORB OAT CLGN CNTLN TULP3 CDCA7 ANTXR1 PPP1R3C LCORL SCN3A PDK3 CBLL1 TMEM177 STT3A INTS4 FBLN7 PPM1J JRKL TSPYL4 CPNE9 NONO MEGF9 CDH22 ELOVL6 ANXA6 NOSTRIN SOCS4 SPAG5 MRFAP1L1 LRRTM3 ASB8 PTPRU ZEB1 STXBP5 EPB41 GDI1 MPP7 KLF11 ESCO1 DSC2 TPD52L1 CAPRIN2 HLF GPR22 CDC42SE2 CBFB SQLE TMEM74 UGT8 PLRG1 GORASP2 KITLG SOX6 SLC1A3 SGPP2 SPRYD4 TOP2A MAST2 PLD3 SLC22A15 GNAQ RHOBTB2 DECR1 TACC1 RGL1 MED14 SEMA5A HSPB1 TANK DGKH CDH5 DYRK3 CA12 KPNB1 IL34 C5AR1 DIAPH2 NAP1L3 NR2F1 CACNA1C HNRNPK AMFR ABLIM1 MCOLN1 ESPL1 MAPK4 DTL ZMAT3 NEUROD2 NCAPG CNTN6 ALOX5 HGF BCL7B DNAJC13 TAF9B LRRC3B ANKRD6 KLF4 TOM1 SLC11A2 RELN CACNA2D1 DUSP11 CRTC1 PHKA1 NR2F6 SLC16A3 GAS2 OTULINL CLPP PLAAT3 APLP1 STK32B TIA1 CPLX3 WWC2 SYNE1 OGDH MAT2A ADCY2 EFCAB7 AATF UPP1 ETS2 MAN1A1 SREBF2 ZNF280C MRPS11 NEK10 GLRA3 ACAT1 PRDM4 TP53INP1 PSMA1 PNPLA8 NCOA7 RGS20 NCOA6 DHX35 SUPT6H RNASE1 CGNL1 FAM8A1 SLC2A3 PLEKHG2 CNTN2 PGAP2 IPO13 CHST10 GPC5 DZIP1 PDCD6IP MCC POLR3A VPS52 PIK3R1 BAG4 KDM3B CDKAL1 EPB41L2 SSBP2 COL12A1 PRRT3 CNTNAP1 SKIC3 EIF3E PACSIN1 HSF1 RNF152 SDCBP2 PDGFB TIFA FCHSD2 ARFRP1 SLC38A1 ZBTB40 TCEAL1 TXNL4B IGF2BP2 LINGO2 NFS1 FSCN2 SH3PXD2B CHST9 GLRX MEPE PAK2 RXRG CHMP2A SLC16A14 DLGAP5 DNAJC15 RCBTB2 TTC13 TYMS COL15A1 PNCK H2AJ GSTM2 HDAC11 STAT4 SKA3 EPB41L3 NUB1 RASGEF1A PTH1R CDC42EP3 FBL ZNF711 RHOBTB1 PDGFRA CTTNBP2NL CDK5R2 EDNRB CCDC50 DOP1A UROS ATXN1 PPFIBP2 SLC15A2 SMC5 CANT1 PDE10A SLC44A5 MNS1 CBLN4 PADI2 TRIM33 KIF18A JUP NPR2 DHRS11 FHIT MEX3B FEM1B FAR2 CUL4B DDIT4 KCNH8 FAT4 MTMR2 B3GNT2 FRMD3 ATP2B1 ZBTB34 NUDCD2 TBC1D4 P2RY1 CHRDL1 GRIK4 SLC2A13 NAMPT UQCRC1 COG4 TMBIM1 DSCAM SENP8 CALCOCO1 S1PR1 SPOCK1 EGR1 SLC39A12 MYLK RAB5C TMEM175 GPAM THOC6 HOMER2 KIF2C SAMM50 ARF6 PPAT RNF112 AP2M1 TMEM106B DPAGT1 BLZF1 OLFM1 RAB30 TGFBRAP1 SCG3 ADAM23 TRIM24 B4GALT3 NFIA LMO4 RSBN1L XPO5 CLXN FZD7 PCDH7 AKT1 CNR1 UTP20 CRHBP FZD8 KLK6 KREMEN1 GABRA1 LRRTM2 GPLD1 LMCD1 RDH10 MIPOL1 LGALS8 SIAE SLC19A2 ST6GAL1 CDK4 COMMD10 MGLL EXD2 MBTPS1 HSPA4 PLCB4 FAM174A SPOCK3 HSPA12B ST6GALNAC3 PCDH15 SERINC3 DOCK10 THAP10 XG PEX11B POGZ PDE7A QRSL1 STK25 SLIT2 UBE2A AGBL4 KCTD4 FLYWCH1 OLFM2 AIFM3 QPCT RAB27B TFDP1 NDE1 CLDN1 RRM1 KCNIP3 FOXN3 USP46 CLNS1A CNDP1 TPPP3 NUAK1 RCAN1 TAF5L SESTD1 PTPRZ1 DDX1 P2RY12 DNMT1 OAF ZC3H8 NCOA5 UST CADPS2 TMEM108 E2F1 TAOK2 KCNQ5 EFNB1 SETBP1 HEY1 OSTF1 CPE AIMP1 MAPK1 EPHB6 BRPF1 NAAA EPCAM MAOA ANXA11 CDK2AP1 RBM38 ABCA9 PIGS BCS1L PHKA2 SLC4A10 PPM1D XRCC5 UNG SPATS2L CABYR EXOSC9 CDK2 WEE1 SEMA6C TMOD1 NR4A3 GADD45G PIP4K2A HMGN4 MYD88 PERP PREX1 DOCK6 FRZB DNER RPL22 DOCK1 CRIM1 FOXJ3 GOLGA7 MCTP1 MRPL9 ARHGAP28 ELMO2 USP38 DIAPH1 MAP3K5 MTA2 TRPC5 GTSE1 MLF2 FBXO25 COL19A1 SH3GL3 CALU SLC45A4 ACTL6A RRN3 CLN6 CSRP1 SLC25A12 POMT2 ANKS1A FBLN1 DUSP4 FBXO21 VPS11 AKTIP NEUROD1 ECT2 ASAP2 ADPRS THSD4 CSE1L CPT1A ARHGAP20 EXOSC2 LGR5 ACO2 PCYT1B PAMR1 DUSP10 SH3BGRL PLCL2 DICER1 BAZ2A RGS10 RETSAT PMS1 ARRDC3 ZNF583 KDELR2 MYO1E IPO7 TNFRSF21 TGFB2 PLD1 KCNS2 CSTF3 AK5 CCM2 TRIM32 ZNF300 GSN HEPH LRRC8B CPEB2 NCKAP1L CCDC3 MSRA YPEL4 STK4 TAC3 FRAS1 AS3MT PDLIM5 SERTAD2 CENPF TRA2B EZH2 G6PD HES1 PTPRK ELOVL2 FLT1 STC2 ABCC8 FRAT1 IGSF11 LARP6 LGI3 LGI2 GRHL1 DCAF16 ASB7 IFT57 DCC ANKRD45 LRRK1 INA GPRIN3 B4GALT6 PANK3 ARL13B INPP5J LPCAT3 FKBP10 CHN1 UGGT2 KLHL13 PRR13 SDF2L1 POGK SGK3 COPZ1 ZFP64 MTFR1 HAUS2 CASP9 NDP DLST PHLDB2 FZD4 SEMA3F CNOT1 WDR47 HERC3 LYN PRPF4 HSPB6 ARFGAP3 CACNA1D REV3L PRSS35 TFAM TIAM1 MIOS GTF3C3 IDH3G CEP57 SULF1 CALCRL CSTF2 GRM3 MMP24 BTBD7 HSPB8 ANKRD50 ASPM MFAP3 PDCD11 SRXN1 SLC2A1 TUT4 MRPL44 ZNF287 PRKCA SSRP1 TAMALIN ENOX2 GJC1 POP5 PPRC1 SIDT1 CAV1 HYCC1 PFN1 NCKAP5 ZNF827 PATL1 STK17A ALDH3A2 GREM1 TSFM AQP5 PI4K2A ST6GALNAC1 HUWE1 TPX2 SLC20A2 OCIAD2 MAP2K6 NRGN RIMS1 MAGED2 OAZ1 KCNAB1 ATP13A2 GABARAP ADAM11 RGMA NEDD1 MYBL2 METAP1 ARL5B SEC22A RIC8A AHI1 NEO1 TCP11L1 EGFL7 COL25A1 SAMHD1 KCNH3 HRAS EPS8 TDP1 CSNK1A1 PLXNB1 EPHA5 ITPK1 BCAS1 RRAS SLC35B4 DCAF12 FOXP4 TGFBI NIPSNAP3B NR4A2 KLF7 FBLN5 COBLL1 XRN2 GMNN ISCU ADCYAP1R1 ACOT13 NDST4 DACH1 RIN2 BSN SKA1 SPTLC3 MAPK8 USP3 PFKFB2 AMPH PCDHB14 AZI2 TRMT112 MFAP2 TMEM209 FBXO44 CDH18 SIRT1 TRIM27 CHGB RPE65 GTF3C4 ERCC8 WDHD1 ANP32B ZNF235 EPHA4 PTGS1 ADORA1 SEMA4G SEMA6D TFR2 EVL KCNMA1 ARNT2 MASTL DDX47 IL17RA DOCK5 TACR1 BCL7C CLTCL1 DNAJB5 NR1D1 MSL2 PRKAR2B VPS54 CCBE1 NCK2 PNPLA3 PDE6D SYP COL1A1 DAAM1 KLHDC8A STAMBPL1 KCNK1 SYNGR3 DENND5A BAZ1B LOXL3 CHERP UHRF1 TBR1 HHATL CENPK NXPH3 HMGCR DCHS1 ZNF512 DHDDS FLRT2 THOC1 CYFIP2 ARHGAP10 NTNG2 AP3M1 PSMC4 PRKCG PDCL DNAJC27 HSDL2 ZNF627 CAB39L ZNF436 SGCB FANCI CHL1 NAGPA NEBL AVPR1A MEA1 IFT122 GAS2L3 AKAP9 MEIS1 CD81 SOSTDC1 CIT TSPAN33 CDC123 VASH2 CA2 ACLY POPDC1 ZFC3H1 DCAF11 CDC42EP4 NPY IQSEC1 NDUFS3 ADAMTS3 MICAL2 NME7 RERG DOCK7 SLC24A2 ANKRD49 N4BP2 SPARCL1 ZBTB39 CLCN6 PPT1 TET2 PCCB TBL1XR1 RAB7A ZFPM2 TGFBR1 TMEM39B ANGPT2 GNG7 ZFTRAF1 FLVCR1 ERCC4 MED1 SLC20A1 TMEM200A SCAMP1 CCDC138 KLHL32 EXO1 SLC25A22 ALDH5A1 PSMB5 ARAP2 GPR37 NUMA1 ABLIM2 MED16 LRFN5 HPS3 GNAZ DTNA FZD2 IDH1 NCOA2 DPY19L3 UGCG KLHL20 C2CD3 PEX5L RGS6 PPARD NLGN1 BMPR1B SYT17 BPHL LHX9 SF3B3 LCP2 KIF23 TESC ICAM1 CEP135 BZW1 RNF43 NEFM ITPR2 KLHL23 MFN1 ZMAT2 GBA2 MYO9A FAM76B KLF12 ACSS1 TBP PSMD1 SAXO6 DIP2B KIF16B NRAS ANXA3 WDR19 PCDH9 ENTREP1 CDR2 NCBP2 ACVR2A KIF14 CHRNA7 PRPF8 GNPAT FRMD5 PTN TNC COL4A1 CLDN10 SEL1L CDH6 PDE8A THUMPD3 EMP2 PPP4R2 SMC3 MCF2L2 CCDC149 ATP8B1 HR ASXL2 CREG1 C3 SMAD4 RLIM DEDD GPR37L1 METAP2 UBA3 TOE1 NCSTN SSX2IP EPB41L4A REST CLIC5 SEMA4A PSMA3 BCL9 CASD1 SLC26A7 HNRNPAB FAM110B MORC2 ARCN1 GRIK1 TSPAN9 DGKA TRPC1 CDH12 STK16 RCBTB1 RWDD1 PDPR NFATC3 GABRA3 CACNA2D2 AFG2A ZBED4 COBL KDM3A ARF4 PIK3C2B HIPK1 GJA1 QTMAN RAPGEF4 CDH9 SLITRK3 CRTAP PDGFC CORO2B NUP214 PLA2G7 PCMTD2 SYN3 FADS3 ACACA SENP7 MAL MFSD1 HOPX SH3RF1 ATP2B4 DSN1 MOG CDON SNX2 ST3GAL1 BTN3A3 ADD3 KIF13A VPS39 PPIF HNRNPH3 FOXO1 DCP1A PCK2 CUL1 ETFB EFNB2 ZBTB16 DCX GPR173 NT5DC3 RET CNDP2 NPTX2 SLC38A6 PRKACB DNAH7 RBM23 SLC30A3 EIF3M BHLHE40 IVD GMIP CSPG5 PLEKHG5 APP SMYD2 CNTN5 STXBP3 NOVA1 LNX1 SPRY4 SAP30L RNF38 PID1 GABRA4 LRRTM1 PPP1R1B ZNF175 NOC2L CKAP2 PSMA4 ISG15 NTRK2 RASSF7 SPRY2 SYNPR H1-0 GPC6 EPB41L4B PEX5 EPB41L1 IFFO1 ISYNA1 TTC28 SAMD4A LUC7L3 CEP55 CAPRIN1 ACVR1 IGF1R DOP1B MED13L ST3GAL3 ANO4 LRATD1 WBP11 CCN1 RLBP1 MCM5 TSPAN15 AP1S2 FSCN1 FAM107A PHGDH SP3 DEPDC1B PODXL RMND5B HK1 CSGALNACT2 GABRG2 RBPJ TMEM97 COL4A2 NARF MED23 RERGL TMEM39A CCDC97 RNF128 ARHGEF11 POSTN ABI3BP LPCAT4 EAF2 PER3 CCDC106 RBMS1 MAOB SDHB CSPP1 ASCC2 MYRIP TRIM28 TLE4 RAD54L2 RING1 DCLRE1B KPNA1 OPRK1 TMEM25 SH3BP4 ESYT1 IFT74 MAPK3 DLG4 SIRT6 MED21 CDC20 IPO9 KIF5A PPP1R10 NXPH1 FSTL4 RGS5 BACH2 IGFBP2 PAQR8 ELAVL1 WDR77 SMYD5 GPR63 ZDHHC24 ABCB7 PPM1L DDX25 SNTG1 LBR ASB6 MKI67 STK40 CKMT2 CENPA RGMB MED8 SNAPC3 USP9X TSLIG3A SOCS6 SIAH1 SEZ6L KCNN2 TM7SF2 SNTA1 LRRC42 ATP8B4 NDC80 ATP7A KCNT2 KLHL4 LRRC3 PSEN1 ACER3 PUS3 GTF2H5 PREX2 CXCR4 PNMA5 STC1 PTBP2

Column: 41421_2019_129_MOESM7_ESM.xlsx-Supplementary_Table_S9b-Supplementary_Table_S9b_One-to-one_orthologous_developmental_DEGs_of_macaque_V1
Caption: stages of 3 months to 12 months (Supplementary Fig. S5b and Supplementary Tables S8, **S9**)  supplementary Table S9
Genes (2131): NDFIP1 ADAMTS6 DBNDD1 STXBP1 ZZEF1 AMOTL2 LDAF1 LMLN SCN3B GABRB3 CASK NEFL MAPRE2 PDZRN3 SMAD9 TPRKB LAMP1 MAP3K4 TNFRSF21 VSTM2A CHRM3 ALK CDC20 TASP1 SASS6 LRFN5 TMEM74 SYT17 GPNMB FRAS1 PHLDB2 MEF2C PSRC1 HMGCR WEE1 NDUFA8 PDE2A PLTP PFDN5 ST13 ADNP RORA SDHB SEMA3C AKR7A3 TM7SF3 TACR1 PGM3 GNAI3 DAB2 KLHL8 MEPE IGF2BP2 GIT2 SMAD3 TRPM6 SH3GLB1 NT5E ADARB1 LZTS1 RBM11 GNAQ EPB41L2 CACNA1E EGR1 PLEKHF2 RFTN1 IQSEC1 DHX15 MED13 FGFR1 GLIPR2 MED13L CDH13 ERBB4 SLC38A11 DTNA CPLX2 GLYR1 UBE2D1 SLC38A7 HSPA4L DSCAM SPP1 IGSF1 NAV1 DACT1 LIG4 PTK2B MCM5 CRB1 AFF2 KLHL4 EPAS1 CPLX1 PABPC5 COBLL1 AQP5 SCN9A BOC DLST CCDC149 ANKRD49 RPS20 CAV1 NPR3 UNG PDGFC NCALD CCNA2 CHIT1 SLC24A2 RYR2 GNB1 STYX GDPD2 PRKCB BCHE SLC35F2 GRIK1 ROCK2 CTSK SLC17A8 TNFRSF19 DNAJB2 SSU72 GFUS POPDC3 DHCR24 ARMC2 ZFYVE16 UBE2Q1 RDX MAP3K5 TRIB3 SLCO1C1 ENPP6 INSR NKAIN4 CACNA1I GPR85 DOCK10 ALAS2 ART3 ZCCHC10 TIMP3 MET SYNE2 NECAB1 PSMD11 ADPRS OLFM3 GCHFR BHLHE40 PC TNNT2 ETS2 UROS ZYG11B BTBD7 BCL6 RBM15 ZMAT4 LNX1 MLLT6 MTSS1 TOM1L2 WSCD1 GK ITM2C RBMS3 GPX7 MGMT FOXP2 GATA2 BAZ2B GLG1 PALMD LACTB2 KCNK9 BRD3 RPL37A SERPINI1 AIM2 KLF11 TRIM36 NRXN1 TIA1 ATP8B1 SYN3 IL13RA2 SIPA1L2 NEUROD1 PACS2 PRPSAP2 AIFM1 ECT2 CYP26A1 MAG AUH OSBPL3 TXNDC17 AADAT ELK4 CRY2 CNTNAP5 MCF2L TFDP1 CLCNKA DYNLT3 GNG2 TSPO CHST11 GRIN1 LHPP SRP72 MIOS ILF3 CACNG3 SIDT1 GABRA5 PRICKLE2 SERPINA3 FSTL5 USP36 AGFG1 SLC30A4 CENPA ETFB ABCA8 SNCA ADAM23 SEMA5A KCNJ10 MPP2 SLC22A17 NIPSNAP3B PRDX4 PTHLH MTDH MRPS33 STMN4 CYP4V2 CHGA PHC1 IGDCC4 TENT4B FGF12 PSMA1 TAF6 PDS5B TTC5 RASAL1 CCDC14 TMCC3 RDH12 ANO3 LAMA2 DZIP1 ATP7A YWHAB RPL4 TTBK2 SEMA4G LIN7A CHD1L KCNH7 AIMP1 RNF6 ABLIM1 ARHGAP26 PLAG1 PLEKHJ1 SLC25A3 TET1 BCAN ZYX ADAMTS8 STON2 TGS1 ALG6 GREM2 SASH1 KCNK1 MYCBP2 HK1 DCAF17 CSRP1 CAT SMTNL2 ABTB3 RPL27A TOP2A NEU1 MACROH2A2 VPS41 IFI44L TTC28 MBD2 TMEM25 VASH2 GRIA4 PIK3R4 SLC44A3 CLPP PTH2R CCNJL CSNK1G3 CBX6 MDN1 PLXNA4 GGA3 ZFP64 STEAP3 CDC42BPG GPR12 RAB27B GRID1 CWF19L2 SLC13A3 PDE1A N4BP2 FBXO25 CLCC1 INSM2 MLC1 CARHSP1 PACSIN1 RALYL SEMA3F MYO1D EIF3A SSR2 KCTD12 FBXO28 SF3B4 XPO7 PTPRM ZBTB35 OTUD4 PGM1 CNOT3 PMP22 PHYHIPL GAS2 SLC24A4 ALDH1B1 IFT74 MTCH2 CCDC138 DNM1 PCDH8 OLFM1 FDFT1 CDYL2 ADORA1 FAIM PHYHIP KIN DPP4 PI4KA CHST7 USP21 SNX9 HEY1 FST AFAP1L2 AMIGO1 LUC7L3 CCDC30 SEMA3D PDE10A BHLHE22 REL CNTNAP4 AK5 TFAP2C PPP2R2C FAM13A HERC1 DKK3 EML5 GSTM3 USP7 PUM1 ODC1 TIPRL IRAK3 TMEM130 TMCC2 PDGFRA TST FAF1 EPHA3 NEDD9 HTR4 CEP350 CHRDL1 ABI3BP DPYS AP4B1 CNTNAP1 YARS1 LANCL1 ZFAND1 E2F7 MID1IP1 DAP3 SAXO6 RNF138 MAML2 RERG ZNF451 COIL RBPJ PTGS1 EPB41L1 ZNF528 MAB21L1 NCBP2 SLITRK3 NUDT1 PDGFD ASPHD2 RYR3 GARNL3 KPNA4 CRYM SCAPER CRTAC1 APOBEC2 CAB39 XRN1 USP46 FREM2 IFIT3 GPR17 KIF1A SPARC GABRG2 SMURF2 OPA1 STARD13 ARHGAP9 SLC8A1 NPAS3 FAM110B ZNF217 RHOG IFI16 ANXA6 GLRB FOSB ARHGDIG VAV2 UBA6 STRA6 FRZB NAPB CREG2 ETV6 TSEN34 CLIP4 AGPAT5 VPS26B CCNT2 RDH10 MGLL RND3 CST3 TNC PTGER4 HIF1A GRB10 MDM2 SLC4A1AP NQO1 ABHD12B RELA ATXN7L2 SLC44A5 SQSTM1 TGFB2 OSBPL1A DNALI1 ACTG2 PELI2 EP300 CHRM1 PNPLA3 NEGR1 CYLD UGGT2 AMPH ABLIM3 COL1A1 MAN2A1 WDR45 AATF BOD1 TPBG HOOK1 COL1A2 PGM5 TEAD1 CEND1 CLMN LPAR4 RSRC1 CHDH NEIL3 LPAR2 NOX5 CNKSR2 POLR3E DEAF1 MYC MIS12 NR2F1 CCNA1 GADD45B CCDC80 AP2A2 LIG3 SPINT2 VIP SQLE DOK4 NPY1R LRRC1 DNER AGA SEMA7A RAPGEF5 ANKRD28 PSAP PFDN6 COG5 APOL6 LHX6 SLC41A2 BTF3 UBXN4 FADS2 SOX3 RPN1 ADAMTS9 HECTD3 PEX11A SLC24A3 RIMS2 ZNF365 KCNIP2 SPTBN4 GFAP DIAPH1 PPM1J IL17RB RSBN1L SPARCL1 NCDN RASSF8 ITIH2 WDR35 SOX11 EFNB1 SCN2A PSMB6 SDAD1 FOLH1 CPT1A FSTL4 EPB41L3 NPAS4 PRSS35 PFDN1 MAN1A1 CNGB1 CCBE1 ZNF568 RPS4Y1 SYT1 BSG ERC2 PPEF1 NUCB2 ZNRF1 KCNJ5 DPYSL5 MAEL ACSS2 DYNC2I1 GRIA3 ZNF786 CALCRL ZSCAN2 MAST4 PLEK PTPRU SON STOM L3MBTL3 CDK5R2 UROD KLHL1 WIF1 SERPINB8 KIF2C KCNS2 TMEM144 SLC30A5 DCHS1 CSF1R GPAM RUFY3 KCNQ3 CDH22 TSKU NAP1L2 AQP4 HIBADH SRRT CHGB TRIM27 PHF20 LSM7 S100A10 PDE1C STMN1 EGLN3 RUNX2 NFATC3 PTN CD74 AFG2B PAPSS1 ALKBH4 OCEL1 ZNF280B DRP2 PSMB1 CYB5R3 CCN2 AKR7A2 FMNL1 ARHGAP24 IGDCC3 HGF STK32B CACNA1C THBS1 LPAR3 TG LYZ GGCX SP1 GJC1 HIVEP2 KCNA1 EFS RUNDC3B FIS1 PPP2R3A TRAFD1 HSPA8 FBLN1 TAC1 EMP2 ZNF800 DIDO1 CDCA3 TMC4 PCDH18 HAGH POLA1 ZNF420 MGST1 VEZF1 NDRG1 FHL2 GATM AIFM3 BCAS1 CALHM2 DOCK3 CDH19 CLIP1 ANKRD50 CPNE4 CAMK2D METTL9 ATXN1 NPTX2 DMPK ASB8 MFAP2 RAB3D ZBTB26 RAD21 TAX1BP3 UHRF1 THY1 KLF7 KIF20A ESRRG HPCAL4 ATF6 PSMA4 SNX10 ALDH1L1 HOMER2 TGFBI AZI2 ERCC4 SPATA22 TLL1 CHAF1A SLC41A3 PAK1 PPIL3 VPS72 PDLIM4 ACVR2B ABCD3 MED31 HTR1A HSPH1 FLVCR1 BLTP3B PRMT3 SKA2 EPB41 GRM8 CAMK2G LGI3 ENTPD3 NPY GPR3 GRIA1 DCBLD1 CTNNAL1 STAC2 HBB SLC14A1 GSX1 TMEM196 TMEM200A GPATCH2 MFAP3L SLC7A14 KLF8 TMEM106B ZNF570 ACTC1 CTSB MPP7 CDH9 NKRF GABARAPL1 BARD1 F8 CLASP2 RNF38 STC2 KIF2A EIF3E LBR RAB17 FARP1 XAB2 CSPG5 EPHB6 ZMAT1 CREB3 EFHC1 SETDB2 SIPA1L1 PADI2 LRIG1 TSHZ2 VEGFC MRPL44 NAGPA SGK2 ARRDC3 ANP32A SYNJ1 ZBTB3 CMPK2 SLIT1 GNG7 DPYSL3 FRAT1 KIF3B GTF3A GPR6 HAS2 COMMD9 UBE2J1 BMAL1 PPP2R5A ITGA6 ATP1A1 GABBR2 GPR37 TMEM70 NCKAP5 NDUFS1 CLDN10 PEX5L SKP2 FARSA CRTC3 SRPX TPM1 UTRN ASB1 ZBTB33 CMTM5 LRIG2 LRATD1 KCNB2 ZFP37 KIF13A UGT8 SLC25A32 ZNF793 PTGFR CSK MYL6B LPAR6 PTPRT TRPM3 RCN2 USP25 PPP1R3D FGD4 MAPK4 KLHL25 HSPA12A PUM2 OPTN DPP3 ABTB1 LRRC4C ASPM TNFSF10 HMGXB4 KLHL24 FAR2 MYLK LTB KCNC4 PIGA RBMX2 ZNF641 PPME1 TIMM9 CAMKV IREB2 ARPP19 SPOCK1 GLOD4 TUT4 SPRED2 SOX6 RASGRP2 ARHGAP10 MSH3 CNTN2 TTR CHMP2B VSTM2L VTI1B HYCC1 DNMT3A SPATA2L KTN1 SLC1A3 RMI1 SFXN1 SPAG1 KLHL13 CBLN2 CASKIN1 BAG4 SLC1A4 KCNB1 AMIGO2 RYK SLC2A13 ARHGAP28 ANXA1 IGFBP3 PSD3 ADCY8 GABBR1 ISCU LRRC3B ADHFE1 CRYL1 CENPL CYYR1 GNB3 EGFL6 TLL2 GYG1 SDK1 GRIN2B LARP1B IL6R KIF14 SMAP2 SLC7A11 TROAP SLC30A7 AKAP12 SLC9A8 PAG1 SPAG16 APOBEC3C TRIM24 ST3GAL5 CTTNBP2NL TOB2 TSPAN3 MIA2 CHERP XRCC5 TRIM37 PDHB UNC80 TP53I3 RALA CIT KLHDC8A OPRK1 HSPB8 FERMT2 BDNF RPS27L INA NCEH1 CADM2 KDM3A MEPCE SIKE1 DKK2 VRK2 PPIC NRSN1 SEMA3E DHX58 HMGCLL1 CAMK1 MED23 MAP4K5 UBLCP1 NR3C1 GSTM2 MPV17 IFIT1 SNCAIP ZFPM2 PITRM1 AK1 ETF1 TMEM59L CLU XRN2 FOSL2 GPR34 DPEP1 UCK1 DAAM1 CSRP2 RRM1 SCN1B RIT2 MAD2L2 ID4 HEATR1 TAFA1 ROR2 RWDD1 ROBO1 RIMS4 ZCCHC12 C3 SUSD1 NUP153 RAB3C NXPH2 MOG PHC3 TMEM108 PRRT1 SHANK2 FKBP7 KCNV1 SLC25A12 PROM1 GREM1 NT5DC3 RNFT2 EEF2 ERGIC1 SAAL1 PON2 NCOA1 FBXO32 USP2 DNAJC6 PIK3R1 SNAP91 MCM10 ZNF395 AKAP14 NFYA ABHD10 SLC25A24 SLC4A3 ANGPT2 PITPNM1 ARB2A IGFBP4 IQGAP2 GPRIN3 MAPK10 TTLL12 MYRIP ID2 NFIA TRAPPC3 GHR PTPN3 WWC3 PTEN ZKSCAN1 GPR155 CHN1 PLAT PRDX3 HSPG2 RNF111 SLC1A1 NPNT NLGN1 PDZD2 NDC80 KCNQ5 VIM NME7 RET BCL7C KIF3C RGMB SULF2 CACNA1B CYP2R1 FHDC1 PYGM GJB2 ELOVL1 CCS MIF4GD IGFBP5 MRTFB ABCA7 NEUROD2 PTPRE CACNA1D WWC1 DHX36 ACTB ADCY2 NOP58 SGK3 CKMT2 PIR ITPK1 TAMALIN MAST2 RASGEF1A PON3 AHCTF1 ANGPT1 TIMP2 LGMN LGALS3BP ITGB3BP BCL11B TSPAN18 THAP10 GJA1 IFT122 NSF RAD9A KCNT2 ARAP2 HERC6 ZNF12 PGM2L1 UBFD1 NPPA ARID1B COBL HDLBP IGSF11 EPHB2 PTPN18 NKIRAS1 NRG4 GNB4 SLC36A1 ANAPC13 UTP20 KCNA6 MTCH1 ZBTB44 DLG3 XPR1 MGAT4A NEK1 SPAG6 LPGAT1 MTFR1 NUP50 RIN2 MMP24 RGN CYP1B1 PACS1 TRAPPC1 LRRTM4 CALB1 GRM3 FAM162A FAR1 NEXN TRIM22 MAP1LC3A C1GALT1 ASCL1 PHKA1 CADPS2 STYK1 PLAGL1 PLK4 CDH11 CNOT7 PIP5KL1 OPALIN RUNX1T1 GFM1 GNB5 EPB41L5 CHSY1 RRAGA SLC46A3 CSDE1 NRP2 KCNJ3 CCDC134 NOTCH2 CDH8 KLK6 FARP2 MMP16 ADCY1 KCNC2 LMO3 TGFBR1 SH2B3 CEP170 PAWR GABARAP CX3CR1 SAMHD1 ACP6 CBFB SEMA6A CA2 CTNNA2 OCIAD2 DDAH2 CYRIA SCN3A CFAP251 PPM1L PIK3C2B SCN1A SPATA17 EEF1D IRAG1 CALY DPM3 THAP5 TOLLIP EVI5 TRAF4 APBB3 UFM1 DNAJC27 ZNF287 ZIC2 GDF10 PRDX1 MICAL2 NAP1L5 DPP10 EXOSC10 LPL RPRM EEF2K ST6GALNAC5 KCNA2 ATP8B2 CWC15 SSR4 PCSK2 PATZ1 PTGS2 MPL OSBPL8 PREX2 UQCRC1 TGFB3 ST6GALNAC4 TRHDE LPAR5 SLCO5A1 RASL10B SORD PLS3 ATP6V1H SULF1 CLIC1 RNF115 DCAF12 SLC6A1 TMEM216 CTTNBP2 PNPLA8 GAD1 GDE1 CCND1 ST18 VRK3 CAMKK2 DIRAS2 FAM91A1 NDST4 ELMO1 PRDX6 MLLT3 RPS16 JAKMIP2 SLC17A6 KCTD10 OXNAD1 CEP55 P4HTM AHI1 TMT1A FN1 PRKD3 RASSF5 CYFIP1 CABYR CISH SNAI2 ELMOD1 RXFP1 PTPRB LPIN2 PLK1 TM9SF3 SLITRK5 ASTN1 ACSM5 AARS1 DTL KCTD4 CLN6 DLGAP5 CPXM1 ACO2 RFX3 SLC35F3 EFNB2 ADD2 CACHD1 GFRA1 RNF44 SP4 APOE AUTS2 SLC26A2 TAOK2 HDAC11 STAU1 ATP8A2 HEY2 NFIB TULP3 PSEN2 RNGTT CEBPZ PCLO POMP DCX PSAT1 UGDH CBX7 JKAMP NELL1 PPP1R1A SHOC2 NNT CCDC22 RNF144B PTPN5 YWHAH TMEM100 CCNH B4GALT6 PHACTR2 DNAL1 SLC25A41 ABCD4 MORC2 NR4A1 MANSC1 PIK3CA OSBPL2 KPNB1 DAP PITPNM3 LIMA1 EPB41L4A CDKL2 ACOT13 REEP3 ITPRID2 PRICKLE1 PBRM1 TGFBR3 FAM76B FGFR3 CACNB1 CUL1 LAMP2 MKI67 ARL15 SCAMP5 ATP2C1 RORB ZNF502 SPATA6 RERE ZNF827 IARS2 DIPK1A TFAM SLCO1A2 ZSCAN16 ZNF334 HSPB6 PTPRG KALRN TUBB2B NXPH1 MITF COL14A1 TMEM151B KLF12 SLC30A3 MCC STAMBPL1 CLCN4 COL3A1 CDC42SE2 MRPL38 CMTM8 GPC5 PID1 CNTN1 SYNGR3 ALKBH8 CD9 CD300E HAPLN1 CNTN5 AGT PTAFR CDC73 NR1D1 PTPRN SEC14L1 PCCB STRBP RSL1D1 H1-3 ENPP2 SPATA1 PER3 CAMK4 WIPF1 EXTL2 SERINC1 CCND2 ADCY7 SYTL2 ZNF281 SPTAN1 APP PNRC1 AASS FEZF2 TYMS ITGA8 PTPRR SCML1 ADAMTS4 SNX16 P2RY12 TKTL1 MORF4L2 HOOK3 MBOAT1 SEZ6 HPS3 HES1 PUS3 LSM10 NPHP4 NPAS2 SCN2B BBS4 TLR4 SLC2A5 TIPE1 FBLN5 RPP40 MMP15 DAAM2 KCMF1 MAOB NRN1 MTF2 IGF1R ELOVL2 TOR1AIP2 L1CAM CCNI PHYH IPO5 SPATS2L WFS1 COX6B1 MEGF10 COL4A1 CEP135 COL19A1 RRM2 ZNF202 IRAK2 ADIPOR1 PACRG CYBB ORMDL1 LAMA5 NOL4 HRH3 AGPS RGS20 DAD1 YIPF3 INTS7 MAP7 ENO2 SIAE APRT BTF3L4 SNCB HRH1 UST ANXA11 STOX1 CAV2 FMNL2 ADAM22 PLK2 SESTD1 TACC1 GPLD1 TFG MPHOSPH8 FKBP8 SYT11 MELK LDB1 IFFO1 LDOC1 RND2 MBNL3 RPH3A WDR54 OTUD7A RHOB ANTXR1 SV2B VGLL4 PRDM5 CRELD1 ME1 SLC16A5 MAGI2 SCAP DRC11 RPA2 APBB1IP NRCAM LITAF CYGB LRRC57 STRN3 AKR1C1 CES2 LRRC56 FAM107A AGAP1 SETD7 NOS1AP PACSIN3 CD47 FUCA2 TIAM1 RGS6 DNAAF11 ITPR2 PRKCSH CCDC136 IGF1 FAM81A TPD52L1 SMPX SCN8A RGS10 SORCS3 HNRNPM MYNN ALDH5A1 NKD2 PKIB CSRNP3 CEP120 ANLN DGUOK NARS2 ISLR2 COPS2 ACLY RERGL UBE2E2 F2R CDON ZNF227 PCM1 KBTBD11 PIP4K2A TBC1D15 FAM181B SSPN IKZF4 RCOR3 RIMS1 PTPN4 SKA1 DUSP3 LRRTM3 SETD3 DCN CTSA ARHGEF5 TNRC6B GRIN3A LGALS3 AHCYL2 IGSF21 GNAS RASD1 WASF3 FNDC4 IDH1 ZMIZ2 JOSD1 EXPH5 HCCS LGI1 ARL13B LHX2 CYS1 SYNPO ARHGEF7 SLITRK4 CAST SPATS2 ITGB8 MID1 ASB7 NFKBIZ LRP12 SLC10A4 CDH18 PLP1 PAPPA2 OSCP1 RB1 P4HA2 DNAJA4 KLHL28 PALLD PROK2 SP8 EIF3M UEVLD BIRC6 GPRASP1 DCBLD2 S1PR1 LPCAT1 RARA PLN SYNE1 KCTD15 TM4SF18 GRHL1 IGBP1 CGREF1 NTNG2 SYT6 GAPVD1 ARHGAP18 SLC12A5 EPHX4 FGL2 PPP1R12A PRKCQ LHFPL2 OMG ADRA2A OXA1L RSBN1 SAP30 DHRS7 CA10 INPP4A KIF27 LYSMD2 FXR1 KCNIP3 TMUB2 NXF1 TRNP1 USP9X SLU7 ZNF146 BEND6 EXOSC3 LXN GOSR1 BTBD3 GPR162 ST8SIA5 ACTA1 CPNE9 CNDP1 GPX1 PAMR1 COTL1 SKA3 ZNF613 NFIL3 DIS3 ARRB1 MYEF2 GADD45A CPEB1 PTPRO PTCHD1 ZNF583 JAZF1 ST8SIA4 GDAP1L1 ATG2B REC8 VEPH1 ATG7 GADD45G FBXL5 GABRA2 SCFD2 PAM RGS4 PHOSPHO2 CCDC122 SLC39A12 POSTN MANBAL ANK1 MAPKAPK5 TYRO3 LCP2 PTGIS P2RX7 CLDN3 CPEB2 PGRMC2 SLC7A2 HIP1 KCNJ6 MAP2K1 RNASEH2A DIAPH2 MYBPC1 GAS2L3 ITPR1 MED25 ADK FGF11 GALNTL6 RARB PPP1R1C SOX4 HHATL ABCE1 CLASP1 TRPC3 LAYN RGS7 HSPB3 SOCS6 ZNF274 CD276 CBX5 TPMT ST3GAL1 SHCBP1 PPP2R3C NHS TMED5 FBL MED4 EDNRB CTNND1 SERINC5 HRH2 EXT1 EGR2 APC KLC3 NEUROD6 GPRC5B NEK9 PPP1R3C PDE8A KLHL14 PKNOX2 WSB1 CPNE8 CXCL14 PEX1 CDCA2 RPAP3 VWC2 TCOF1 PIK3CG ELAPOR2 TGFBR2 NUAK1 CHID1 WDR4 UNC50 LIN9 VPS52 MMRN1 NUDT5 SNRNP48 MYBL2 GOLGA2 PMS1 ZDHHC14 PRR15 KIF21A RIMBP2 TIFA LARP4B FBXO5 HOMER1 NGLY1 PRNP KIF1C AKAP6 ZNF638 CD46 CDC42SE1 LRRC8B SSTR1 PDE7B EIF1B ELF2 HSPBAP1 CDH7 DOCK9 CCDC92 LINGO2 MCM2 OLFM4 WDR7 RRAS2 PPM1A ITPKA GAD2 NTNG1 NFASC CHMP5 NPAT CCN1 OAT NHLH1 RAB28 PDP1 CNOT6 SLC7A6OS NUF2 MRFAP1 DLD TM2D1 HINT1 DSG3 FEZ1 APLP2 AGK MEF2A PLCB1 NMNAT3 SEMA6D ATP6V0E1 SCRG1 HSDL1 SLC15A2 OGDHL ZNF652 RASL10A IRAG2 FAM76A NES CNN3 RASGEF1C PER1 ATRAID DYM NAPEPLD CRH SPAG5 SLC25A28 ING1 FEM1C THRB GLIPR1 KLHDC1 CDH6 NDP HAUS6 AURKB KLKB1 TANK RSL24D1 IL17RD RFX7 HNRNPH2 FOXO3 MED21 SYNPR PAK2 PPP1R1B SPA17 DLX1 TAL2 FBXO30 LRRTM1 MYO5C PGS1 CHCHD6 COX7A1 FZD7 TMT1B ABCA5 ASB13 REXO2 ST3GAL6 C8orf34 CNTNAP2 STK32A PHLPP1 PEX3 PRPF40A COX11 PRSS12 CD1D SMUG1 CBLN4 FOS LRRC3 APLNR GPR143 MSL2 RAI14 NTRK2 TAF5 G0S2 CCNG1 NPTN HLF FASTKD2 GKAP1 TNPO1 NFE2L3 BBOX1 ICAM1 ITGB5 SGPP2 MYO18A ETNK2 STAM RHBDL3 MEIS2 TERF1 TRPS1 MAL SMAD5 MATN2 PIP5K1B CNTN6 WDR1 BSN PRCP EHD3 LYPD6 PROX1 KCNK10 TDG GJB6 RSPO2 DNAJB6 MED19 C1S TMEM125 SLA STAT1 NSDHL AP1S2 ALDOC SH3GL2 SLC38A9 BCAP31 GAP43 EIF2AK3 TRAF3 ENDOD1 MYCT1 NELL2 ANKS1B ORAI3 ZNF627 TEK MTMR2 IDH3G GCNT1 ATP2B3 SGIP1 COL12A1 ACTN2 SART3 RAP1GAP ZNF789 KCNN2 PPP1R13B FIG4 NRGN HTR2A POMT2 HIVEP3 ARHGEF6 POU6F2 SKIC3 B4GALT5 ACTR3B ALDH1A1 RBM44 RSPRY1 SOSTDC1 UBE2I TRMT11 GLS ARHGAP20 LRPAP1 GABRA4 PAPSS2 DCTN1 CD36 CEP70 ZNF689 UBTD2 ELOVL6 HMGN4 HYCC2 DOCK5 NUDT12 GPD2 RPS21 MAP1A TRIM23 CKAP2 RNASEK SORT1 DGKB BAALC NCOA2 CLIC5 ANKRD29 ZNF462 ARHGAP6 SLC1A2 CLIC4 E2F5 RPL22 LGR4 CCDC3 PAQR8 KCNMA1 SDS GNRH1 GREB1 PCDH17 KIF5A SMARCD3 SCG2 CRHBP EZH2 RASGRP1 HS3ST1 SETBP1 USE1 ZNF596 EDF1 BSDC1 HES6 ATP1B1 DDAH1 OSTF1 FAM43A SLC12A8 PSME1 SDC3 ST6GAL2 SLC4A10 RGS1 PRRT3 ST6GALNAC3 TUBA4A COCH DGKH SOX5 OGN ABCA3 LARS1 SST SDC4 CDCA7 TLN2 FRMD3 PCDH9 CUL5 SEC14L5 GRIK2 ALCAM FOXJ1 MASTL POLR1F SRGAP1 PDCL PCDHB4 RIGI BMPR1B TOX SMARCC1 HECW1 FGF14 HBS1L GNG5 COL6A3 C5AR1 RALGPS2 ROR1 GNAZ GUK1 CENPF DSEL RASL11B FCHSD2 ACACB SMPD1 FNBP1L NCAPG TCERG1 BRAP PER2 DSCAML1 TRH CLK1 TXNIP MERTK CDS1 FBXW7 B3GNT5 NDUFB10 GABRA1 DDX24
